Paper: PMC7212295 (part 2 of 11)
Source: Rummagene, which extracts columns of genes from supplementary tables. Genes are given as human symbols even where the study used another organism, and not in the table's order.

Column: 9426204.f12.xlsx-A_Biological_Process-Unnamed_6
Caption: Supplementary Table 3: sequences of primers used for RT-qPCR  Click here for additional data file
Genes (1103): ELOVL6, PLAUR, ALKBH8, RAD9B, ISCA2, TPR, GDI2, PTPN22, UFL1, PTGFR, TXNDC12, TNFSF4, MEI4, XPR1, GRHL2, TAOK3, RIPK1, IFNE, CD40, VCL, PHF8, ADAM12, LTF, TENT4B, RRM2B, ATRX, MDFIC, DCUN1D5, CDH8, CNTN4, MYO10, RASA4, CYP2U1, AHR, SYVN1, DTWD2, SGK3, STAM, DDX17, TTC21B, UBQLN1, CYB5R4, MYLK, METTL21A, ZNF488, CCNC, NUP93, TLR8, NSMCE2, CD36, DNAJC15, CHEK1, ZNF366, MOAP1, LIN7C, RTKN2, DGKE, SLC2A12, TSHR, NUP205, CYP2C8, NT5C2, COL14A1, PIK3C3, ZIC1, CNOT7, FLRT3, RC3H1, MT1A, N4BP1, FMO2, BRWD1, F2, MRTFB, PEX13, CDH11, VCAM1, RHOT1, AKR1C4, SDK2, TOR1AIP2, SLITRK1, FGF10, NFATC2, PXK, ABCD2, BRCA1, ITGAV, LPAR1, GRIN2B, SLC38A9, USP6, SRGAP2, ARHGEF5, DNER, SLC12A1, IL5RA, MIA2, NLGN1, SFRP2, MAP10, ALOX15, PAQR3, SSH2, PPM1L, NR1D2, ATOX1, ZNF281, CD47, SIRT5, SNX18, GAB1, SNX6, HMGB1, ITGB3, CYP2C19, USP44, RDX, SPTLC3, PM20D2, TP63, SPOCK3, PDS5A, LNPEP, SYAP1, CPEB2, TIMM17A, TNFAIP8, HAS2, GMFB, SGIP1, C5AR2, GLRX, SLC11A2, CALM3, SMARCC1, ATOH8, PRKAA1, FRS2, EPHB1, SLC25A12, TMED2, PPM1F, THOC2, PHIP, CHMP2B, SRSF1, SMYD2, IPO7, ANKRD26, PSMC4, F2R, LRRC66, RLIM, SPPL2A, BTG1, SPRY4, HDAC2, STS, PARVA, AGO1, UBE2A, NPHP3, KIF14, DNAJB4, RNF144A, NEBL, KDM1B, INPP5A, PTGS2, SEPHS2, SEMA6A, ASAH1, HAVCR2, CHN1, MOB1B, PPM1D, AHCTF1, ST3GAL6, EI24, IRF6, SMAD2, WDR41, MSRB2, NUCKS1, HLA-DQB1, SLC10A6, NEXN, GOLT1B, RRP8, CCL4L1, FOXO3, UBE3A, HSPA2, CPNE3, ERLIN2, HPN, NF1, OTUD3, MICAL2, PBLD, AHCY, AGO3, DDR1, RABGAP1L, HHIP, CTH, FAIM2, SLCO1A2, GCNT1, AICDA, PPARGC1A, AKTIP, ACVR1C, RCOR1, RAB5A, COL19A1, RNPC3, RBM22, BRD1, USP25, SULF2, TFDP1, ECM2, PTPN14, ARHGAP29, SLC35A3, RCAN3, BMP10, ADAM17, CPEB3, CAV2, CD96, GSPT1, RAPGEF2, AP3B1, FZD3, TRHDE, ACER3, ASF1A, CCNT1, MDH1B, GNAI3, MEIS1, UBD, SAMD8, ALG13, CYP26B1, FOXO1, SNAI1, MTPN, RHCG, USP45, DCT, PRDM5, NAPEPLD, SMYD1, FAS, TUBB, ANKLE2, SLC25A46, RUNX1, CPEB4, IRAK4, KPNB1, NEK10, APP, ELK1, PHF20, BDKRB2, VPS53, KLRB1, SAMD4A, ZDHHC20, PRMT2, TFPI, UQCC1, CAMK4, STON1, GRIN3A, CD160, VPS29, NPL, FBN1, UNC13C, ATP6V1C1, SOX5, MLLT3, DCP2, LLPH, PIK3CB, LLGL1, RYK, RAD54B, PRKG1, SP1, FECH, UBE3B, TRIM24, MMGT1, DEPTOR, TBC1D1, CHML, YES1, JMJD1C, XAF1, DBT, NEK7, TMEM33, AGTPBP1, TET2, C2CD4A, CHD1, CREB1, BRPF1, SIK1, OMA1, MGAT4A, B3GALT5, HSP90B1, SYT2, GABRA1, RDH10, RNF217, AIDA, COX15, PHLPP1, ASH1L, USP16, STIM2, MTHFD2, DAZ3, ZFP36L2, BNIP2, BICD1, RNF128, MCM3AP, WNT2B, ZFP36, NFYA, UBA5, IRS4, RAB6A, SNRK, B4GALT6, NKAP, TLR6, CPSF6, UBR3, JUNB, COX18, FPR2, AGTR2, HNRNPR, TAS2R13, PBRM1, BMP4, PCSK1, GMPS, HSPA5, PIAS1, SCN7A, NUDT3, ZMYM4, CDC42BPB, TBC1D30, ATP1A2, ZNF35, HOXD11, STX7, MRPL17, ATP8A1, DISC1, PIGP, SLC8A1, LDLRAD4, KIF11, SCN1A, NFIB, SETD2, SYNPO2, NR3C1, TSC1, LEPROT, ARPC2, NCOA1, CD180, PIK3C2A, SDC2, CCL20, SNRPD1, SCLT1, SFMBT1, CYBB, TMED5, SEMA4C, CAMK1D, ACTN1, ULK2, SLC1A1, SOX11, PAFAH1B1, BCLAF1, GPCPD1, SLC30A5, TGFBR2, DNAJB14, SSH1, TRIM37, GAD1, CNKSR3, HIF1AN, SF3B3, IL33, BTRC, DROSHA, POLR3A, HNRNPA1, CLCN4, KCNC2, NUP62CL, PAWR, PLG, SIX1, XPO4, GPR61, GLI3, TBX20, MOGAT3, PRND, ABCA5, POLK, MYBPC1, PIAS2, MAPK1, OSBPL8, EPPIN, ANKRD50, CLASP2, ATG3, ANGPT1, TRPC3, CHST6, MRI1, PXT1, FLRT2, PLXNA3, CTSS, TRPC4, FZD5, MRPS22, ROCK2, AVPR1A, TTBK2, BDH2, SPRY1, BDP1, ACKR3, PDK3, ANK3, SCAF11, UGGT1, LPXN, HORMAD1, SOD2, FGF9, TRIM32, EIF4EBP2, DLC1, CTNNA3, CCDC125, MYO18A, PLSCR1, SLC26A9, ASAH2, SLCO5A1, AZIN1, CERS4, POU2F1, RNF2, ALKBH1, TADA2A, INSL5, RGCC, MAPK9, TFDP2, ENTPD7, SLC30A8, MET, CACNG8, APAF1, CDK6, HSBP1, CDC5L, IL1RAPL1, ATG5, PLSCR4, CCN1, TDG, CLSTN1, PEX3, SART3, TEAD1, NRIP1, KIF5C, GDF5, PSEN1, KISS1R, SET, CMPK1, KLHL11, NEGR1, COBL, KPNA4, RPL7, RREB1, TBL1XR1, CCL13, KLHL15, CLU, WNT16, CAPN2, RORB, IFT70A, MTMR9, HMGA2, CHM, IER3IP1, ESCO1, ZKSCAN3, SMCR8, TARS3, MAPK14, SLC36A2, NRARP, DYRK3, PIGN, CD226, SHISA9, DENR, BCL11B, MAPKAP1, NEK9, DNA2, SCOC, MSH3, DLL1, CNEP1R1, KNTC1, SNRPE, MINPP1, HPRT1, DLX1, GINS4, NLGN2, ERMN, TSC22D3, POLR3G, ATIC, ANLN, ARSB, TRIM35, CHD9, BCDIN3D, SLA, LMAN2L, AGBL4, RAB27A, EXOC8, IPO11, HDAC8, ZNF207, LIMA1, CRIPTO, PPIP5K2, BMPR1A, TEK, UGP2, ZC3H14, MTSS1, PDZD11, SLC2A3, WBP11, MPV17L, PRKAA2, FUT9, PHKG2, URM1, GALNT1, PTDSS1, PAX6, GNG2, UPRT, DICER1, TENM1, EXPH5, DGKB, NIPBL, NEDD4L, CCDC14, EIF2AK2, PLD1, OSBPL3, DUSP19, POLR2D, HSPA4L, COL4A1, WDR35, THUMPD3, CXCR4, GNAQ, PLA2R1, CABP4, IAPP, HIF1A, TRIM17, PRKAR1A, ALG6, CLEC12B, CRY1, MBNL2, ARID5B, AEBP2, CHIC2, TYRP1, SHANK2, MAPK13, DNAJC10, MAFB, KCNMB1, MRPS25, UBE2D1, INSR, UBE2V2, MCTP1, ZDHHC21, MT-ATP6, MKKS, TSHZ3, MYC, PKD2, FAP, CMPK2, PIK3CG, MICU3, RORA, ALDH5A1, SRP19, INHBA, VTI1B, XIAP, TAF1B, HAP1, ATP2A2, PER3, MTR, CALM1, SS18L1, ZBTB1, FIGNL1, CXCL13, EGFR, RSPO3, APC, RAB3GAP2, CCN2, ARPP19, CD177, NOX1, LRPPRC, ELOVL2, IFNW1, SLMAP, SEMA3E, HEY1, CDO1, PTPRN2, AKT3, OIP5, FPR3, RBBP4, ORMDL1, FGF13, UBE2N, DSE, EYA1, MFN2, VPS37B, CAND1, SLC5A1, PPM1E, TRH, CALCRL, GRIP1, VPS13C, ATXN1, PRLR, FER, SULT1C4, PDGFB, PAXIP1, BICD2, IRAK1BP1, COBLL1, AUH, WIPF1, HEPH, ASB4, KAT2B, TICAM2, TLR3, CATSPER2, TFRC, ACOX1, SIX4, DCUN1D3, PDLIM5, EFEMP1, DLG2, PRDM2, ADAMTS3, ALG10B, MDM4, DHX36, PIGX, RAB38, KATNAL2, C1S, TRAF6, TRPC1, ZSWIM6, GPN2, ACSM2A, IFIT1, TIMP2, FGF12, UGGT2, RHOBTB3, PDE5A, REEP3, FOXP1, ANG, SERP1, TNKS2, CNST, SMAP2, MTF2, NRXN1, USP31, MLF1, LTBP1, PEX19, BLOC1S2, ITGAM, BCL2, GNAI1, MAP2K6, GABRB1, KCNJ3, BBS10, HMGCS2, VPS4A, LPIN1, STXBP5L, SOCS4, TPM3, LEPROTL1, POLR1B, SAMSN1, MTHFD2L, RPL9, GOSR1, KCNJ15, SLFN11, PPP1R3C, VEZF1, SORL1, SOSTDC1, UBXN2B, PGK1, MCM9, CYP1B1, MSL2, GM2A, MFF, MGLL, LSM11, SIN3B, PLA2G4D, ABCG2, NKAIN3, WDR48, LIN7A, AP1AR, RFK, TRIM11, PRKCI, HNMT, RAB1A, B2M, FCRL3, TRMT9B, RBM8A, IMPACT, DCTN2, GCLM, DNAAF11, NSUN3, PLA2G12A, ATP6V1C2, SPRY3, SLIT3, BTN2A2, ESRP2, PRDM10, MBD5, GNB4, AKAP6, GLS, PCGF3, ZNF830, ATP2B4, FGG, SPRTN, CBL, SLC36A4, TEX30, PDHB, TNNI1, METAP1, PPIA, BMP5, XYLT1, CMKLR1, IGF2BP2, GABRB2, CTNND1, PDGFC, CENPO, PDHX, MYO9A, TRMT61B, MCFD2, DNAJC13, PGAP1, PLA2G2D, DCC, NIPA2, EXOC3, PARD6G, PPIG, YBX3, EDN1, STON2, STXBP3, GPR15, PRSS16, PAK1IP1, RAB23, SLC35D1, FDX1, FGF2, ATP8A2, TRDN, HEYL, HP1BP3, ATP5MC1, GTF2A1, RBFOX1, EPHA6, LRP6, ALOX5AP, HS2ST1, INTS6, ITLN1, PCDHB16, UBASH3B, NDUFB5, ANO6, NDUFAB1, SERPINB9, KIF3A, CBR4, IL7R, KCNJ2, NFAM1, GJA1, VTCN1, TAB3, TWIST1, TGFB2, CCR7, C5AR1, SRSF5, MCU, MCM8, ALDH7A1, IDS, MAML2, MAP3K7, NMUR2, FNBP1L, NCOA2, PAH, UTP25, PID1, BIRC2, KMT2A, ESR1, UTP14C, AK4, SMARCAD1, CENPF, GRM1, TFAM, TYSND1, AIFM1, CD46, DAND5, SMAGP, PSMD1, RBM20, WDR36, RGS2, NCBP2, SOX6, POLR3D, ASCC3, CD44, CCNT2, OPTN, CNTF, IRAK3, DCUN1D1, TRIM27, WNK3, IRF4, UCHL5, OPHN1, KIF5B, TET3, ITGB1, RPL35A, ENTPD5, THRB, PHKB, LOXL2, DACT1, RAB10, PDE12, ALDH1A2, DUSP18, TIRAP, STK24, HLA-DPB1, GJB2, OAZ1, TENT4A, CDYL, TSLP, BCL2L11, BBS7, PHOX2B, MUSK, S1PR1, MBL2, ANP32E, DPYSL3, RPA1, ANGPTL3, UQCC2, USP49, GPRASP3, NMRK1, SEMA3C, PCYOX1, MAN2A1, NUDT4, TES, ETF1, TRA2B, ITGA6, DUSP3, ABCB1, TAX1BP1, PDE3B, LIG4, TMEM43, FASTKD2, PDK1, TPPP, NFS1, SCN2A, MAN2B2, CLEC4C, STEAP2, SMG1, PALM2AKAP2, PFN2, CNOT6, YTHDC1, RANBP3, TUT4, ATP8B3, DONSON, PRKD1, ERCC6, CRHBP, HNRNPK, ELMOD2, IFNAR1, EPHX2, PVR, BNIP3, THEMIS, BIRC3, BHLHE41, TMEM106B, PTGS1, GSKIP, ABI2, ATF3, AQP2, CACNB2, LPCAT1, RCC2, MAPK10, CTNND2, SLC2A13, CORO1C, EID2, SRPK1, PTPN2, MCPH1, RND3, ARL1, GNAS, PROX1, RANBP6, USP8, HOXA5, BMP2K, SRSF12, FOLH1, FKRP, GDF11, ENPP1, SLC2A10, LRCH1, GTF2H5, ASH2L, ERBB3, MFRP, SHC3, LMAN1, PHLDB2, BMPER, AP2B1, PHF23, PHACTR4, PEX2, KCNB1, FKTN, GTF2F2, RPL37A, IFNG, GBE1, IL23A, TAOK1, SLC26A7, NOSIP, GPM6B, IKZF1, GPR65, CHSY3, PURA, MBIP, AKR1C2, OTUD7B, UBP1, WIPF2, TNFAIP3, TP53BP2, CLSTN2, AKAP13, IDE, KCNJ10, ALDH1A3, AGR2, RAB27B, ABHD2, ZDHHC2, KRIT1, BDNF, CYP4F12, TFCP2L1, KCNMB2, STAMBP, NDUFS1, CXCL10, LIG3, MME, GRID2

Column: 9426204.f12.xlsx-A_Biological_Process-Unnamed_7
Caption: Supplementary Table 3: sequences of primers used for RT-qPCR  Click here for additional data file
Genes (985): TFAP2A, UBASH3B, HMGCS2, SLU7, GNG2, CSTF2, MYO9A, MYD88, ROBO1, CCNC, IGF2BP1, AP1AR, RPS6KA5, GRID2, TRA2B, DUSP19, SOX11, CTNND2, PAXIP1, TRIM5, CNOT7, RYK, SCAF11, CAMKK2, UBQLN1, HORMAD1, PCYT1B, AIFM1, SURF4, CCNT2, FIGNL1, CD226, TPR, ALKBH4, DLG2, ATP2B4, CALM1, UBE2D1, SEMA4C, TOR1AIP2, GMFB, HIPK3, ERBB3, TRIM11, IFIT5, RAB27A, HSD17B12, CAV2, PARVA, RAB33B, RAE1, ERLIN2, NFATC2, INSR, VCAM1, CYP26B1, MBNL2, COX20, NUDT3, MAFB, METTL21A, FNBP1L, IFIT2, MRPS21, MAP3K1, FOXO1, SMYD2, SLC9B2, KSR2, GDF5, NRCAM, TGFBR2, SLC5A3, SPOPL, MRPS22, RBBP8, CILK1, RBM8A, BMP5, SAMD4A, VSTM5, ZNF207, CCN1, RFK, CLDN1, CERS6, SMYD1, RAB6A, SH3GL2, ABCD2, PSMC4, SPOP, KERA, PLEKHH2, ARHGAP12, BICD2, SULF2, ANK3, EPHB1, HECW1, POLR3D, CD93, IRF4, SYT2, RHOBTB3, PGK1, MAPKAP1, CCNB2, CCL13, ZNF141, STXBP3, ALOX15, CD46, EPHX2, GPM6B, ATP5F1A, TXNDC12, ABCB1, RAB11FIP2, GABRA1, PAIP2, ABCB11, SLC35B4, SCN1A, MCM8, HOXD11, PON2, RORB, RANBP6, ADAM17, TIMM17A, ROCK2, COPS2, PCDHB5, SNX27, BCKDHB, MYLK, KIF5C, PPP1R12B, OSM, DGKB, TSN, ACO1, MITD1, FGF2, ERLIN1, DCAF4, KCNJ15, NUCKS1, MRPL34, PMPCB, AP3B1, BMAL2, CADM1, LIG3, TNPO1, UHMK1, GATC, CD58, FLRT3, CLSTN1, USP15, CHD9, SGK3, CASP10, C1GALT1, PSPH, RPA1, POLR2F, INHBA, COL5A2, TEK, HOMER2, NPY1R, USP32, PRKACB, NAIF1, DCTN4, DNAJB14, SLC25A4, SP1, FGF12, AMACR, HSPA5, ANAPC1, GRHL2, TRIM22, SSH1, GTF2H5, POLR1B, DSTN, METTL14, CCDC125, ST8SIA2, IFNE, ABHD2, FRS2, NR1D2, GCNT1, DLL1, SIK1, DEPTOR, LRRD1, ITGAM, ATOX1, FOXO3, EFEMP1, CSN1S1, SNX6, MAPK13, XIAP, TPM3, AGTPBP1, G3BP2, GBE1, MUSK, WIPF2, TRIM37, MLLT3, FGF9, RASA4, SRGAP2, NSUN3, SMCR8, DARS2, GLS, BIRC2, AGL, PTPN14, PAICS, PTPN22, MAP3K5, STIM2, GABRB1, CNTN5, CPSF6, NEGR1, FGG, CD36, SLC30A9, KCNJ3, PIAS2, FOXL1, ANG, IFNW1, KRABD4, EPHA6, TRMT10C, IWS1, BTG1, PTGR2, SLC2A3, KMT2A, DLX1, DCUN1D5, USP6, DAND5, NRAS, SHANK2, TFDP1, ELOVL2, CBR4, SLC10A2, SPRY4, ANO6, HMGB1, PSMD1, ZNF423, CACNG8, KRIT1, MYC, SPRTN, TNFSF4, HDAC2, MET, CDH18, GRIN2A, PHIP, MRPL19, PPARGC1A, MICAL2, SYVN1, MTMR8, HSPA2, KCNMB2, DOCK8, SPRY1, IDE, MBL2, MAPK14, TNK1, RFC1, ALDH5A1, ESRP1, CDH8, DLC1, UTP6, UBE2V2, TP63, CNST, CDC50A, PLA2G2D, FABP7, CLCN3, DCC, BMP10, TARDBP, ACP6, PIGP, PPM1E, PDGFB, CRY1, EYA1, PHACTR4, HYCC1, EDN1, CISD2, TICAM2, ATP2A2, MTF2, MALSU1, TUBGCP4, RC3H1, SLA, STX7, UBR1, FAIM2, SLIT3, CPEB3, CSTF2T, SULT1C4, B4GALT6, USP16, TET1, GMPS, CHERP, KPNB1, PBLD, LTF, PIEZO2, SDC2, OPHN1, PAG1, RDX, TTBK2, TRDMT1, NUF2, PEX3, TENT4B, SPPL2A, NLGN1, ANGPT1, TAOK1, CRIPTO, IDH1, ITGAV, HIF1A, MPV17L, ASCC3, STXBP5L, S1PR1, VTA1, GSKIP, APC, GRB10, CLU, KLK3, MYO10, LDLRAD4, ADH6, PEX26, SSR1, PIK3C3, KIF14, GCNT2, IDS, DUOX2, NRXN1, DUSP3, HECTD4, SLC10A6, APPL1, RBM22, TSLP, NAIP, CADM2, PRKCI, TRERF1, MFN2, SLC9C2, EI24, MDM4, BNIP3, OAZ1, TRIM52, ZNF675, GTF2A2, CTSS, GM2A, EPHB3, AKAP6, MBIP, UBE2K, SLC35D1, CNKSR3, POLR3K, TBK1, PPBP, SLC36A4, IPO7, DUSP18, NFAM1, RHOH, EXOC6, STRN, EVC, IQGAP2, ELAVL2, PEX2, AGO1, MTR, KAT2B, BLOC1S2, TIRAP, CLASP2, ORC2, ARL1, MCFD2, TSC1, UQCC1, CTH, ATG3, OIP5, DCX, SLC2A12, TMED2, AKR1C2, SLC11A2, SPOCK3, DONSON, SPATA6, PAQR7, MCU, TEX30, HTR2C, ST8SIA1, RAB4A, RTKN2, MYOZ3, B2M, MKKS, HP1BP3, APLNR, PPM1F, MT-ATP8, VEZF1, GPN2, ASAH1, AAK1, CALCB, DKK3, ASH2L, UTP14C, ATP1B4, TBC1D5, LPXN, STON2, ARSB, ANKH, RPL9, SNX4, ENTPD5, GCLM, MCM9, REEP3, RHOT1, EPHB4, MAN2A1, DCUN1D3, GDI2, CNNM2, GRIN2B, FBXO40, SSU72, RGCC, ELOVL6, SLC38A9, SLC16A7, ST3GAL6, SERP1, PSEN1, CENPO, ATP1A2, GALNT1, NOX5, TUBB, HAVCR2, ASPN, PIAS1, GJA1, PDE3B, UBE2E2, RFFL, CCN2, ABCA5, NUGGC, AP4E1, REL, GAB1, TSHZ3, HEPH, GCG, MTMR9, ACVR1C, COL11A1, GSTO2, DCTN2, HLA-DPB1, IKZF1, TWIST1, WDR37, TBL1XR1, SGK2, PAX5, SIX4, FNIP2, GOLT1B, TRAM1, TENM1, TP53BP2, LRRC4, WIPI2, EYA4, FCRL3, DNAJC10, ORMDL2, FOXP1, BDH2, MAK16, PRSS16, INPP5A, TRIM32, RPS6KA3, CAMK1D, HDAC8, PDK3, ITGB3, ALKBH7, AKR1C4, CYP1B1, BMPR1A, CYBB, DNAJC9, PRKAA2, COBL, DROSHA, DGKE, BIRC3, OTUD7B, TLR3, MEI4, GPC5, TMEM106B, DPYSL3, TDRP, TFDP2, PLAUR, SAMD8, BMPER, IMPACT, MON2, TSPAN12, GNAI3, TMEM33, BACH1, CD40, GOLGA8J, FAP, BDKRB2, BRCA1, RIPK1, NIPBL, DAZ3, PRKAA1, SPRY3, RAB3IP, BHLHE41, ATF3, NUP93, C2CD5, SLC30A8, GNB4, PIK3CB, PGM2L1, PROX1, MED13, SH3BP5, UBE2N, RAB40A, MED4, OPTN, SFRP2, CD177, SLC22A9, FZD5, TBX20, GTF2F2, NDUFAB1, TNFAIP3, SLC26A9, SOCS4, RCC2, KCNB1, PLXNA3, HRNR, FKTN, TLR6, SLC39A6, BBS7, EGFR, THUMPD3, VPS13C, CMKLR2, ZDHHC14, UBP1, TNFAIP8, AMIGO2, APOOL, GABRA4, PTGS2, AHCTF1, EXPH5, UGGT2, TRPC1, HNRNPA1, OMA1, TTC21B, PHF20, SAMSN1, IFNG, ZNF304, UQCC2, DUSP28, NOX1, PDLIM5, EID2B, SCN2A, CDC42BPA, STK24, CBL, HPRT1, PLN, NF1, HECA, PABPC1, ALPK3, LIG4, AGR2, WDR41, TFRC, CHMP2B, NUP35, RNF2, BCL2, VTCN1, NPHP3, VPS37B, LOXL2, MAML2, HHIP, TRIP12, AUH, PDZD11, ADSL, SRSF1, COX11, KIF5B, NEDD4L, CNTN4, MOB1A, SLC2A13, PXK, PKD2, ATP10D, BCDIN3D, SLC16A10, SHISA9, PRKD1, SLC4A4, TRDN, FGF13, PID1, AKTIP, OTUD3, KAT6B, SLC26A7, EIF2AK2, MADCAM1, H2BC21, LEPROT, WDR59, RCHY1, MYO18A, RAB3GAP2, IRAK4, RORA, C5AR1, PIK3C2A, GNAS, HLA-A, PIK3CG, HS2ST1, RPL7, TSHR, PURB, ATP8A2, ALOX5AP, CRCP, SART3, CDO1, ULK1, CFL2, USP25, F2, AGO3, SIX1, MECP2, TTR, VPS4A, ATL3, B3GALT6, HEY1, SLC25A12, RPL35A, IPO11, MYBPC1, RNF38, TIMP2, LRRC8C, NUP205, SLC8A1, PDGFC, MSH3, HAS2, SETD2, YTHDC1, ZFP36L2, NUFIP1, RAB5A, MAPK1, BRPF1, ZKSCAN4, ZFP36, CD47, BAG4, LTBP2, GOSR1, IRS4, POLR1F, MEMO1, ACOX1, ARHGAP29, NCLN, WDR48, IL1RAPL1, ANGPTL3, CCL20, SOX5, SLC41A1, TEAD1, CXCL6, COX18, NFIB, PLA2G4D, SORD, NSMCE2, STAM, ZC3H14, MGLL, TMEM50B, SRD5A1, TSPAN14, UBE3B, ORC6, IFT80, GLRX, PBRM1, PHLPP1, BRMS1L, WDR35, PUM2, WDR75, ATOH8, SORL1, ATP6V1C2, TRIM44, IFIT1, SEMA3C, FCN2, LTB, PHOX2B, ENPP1, UBA5, RREB1, IFNAR1, NEDD9, CHEK1, SRSF3, TLR8, SERINC1, HSBP1, AVPR1A, LPCAT1, TRAF6, SIRT5, RUNX1, TYSND1, CEP120, DACT1, KAT6A, CYP2C19, NEK10, RNF152, ZDHHC2, STRIP1, PCDH18, PHKG2, SSTR2, WNT2B, APP, ACER3, PPIA, MYLK4, PRKG1, CDYL, C5AR2, RAPGEF2, MAPK10, AKAP13, SH3RF1, ASH1L, SMG1, RPAP2, TTC28, NLGN2, CORO1C, IL23A, IRAK3, DBT, SLC30A5, PAQR3, HOXA5, NR3C1, PHF8, FKBP9, RNF217, SEMA3E, XPO4, POLR3F, GPR65, PRMT2, THRB, NEK7, CHD1, MFF, ZBTB1, COL14A1, AK4, SCAI, ESR1, LRR1, RAB23, ETF1, MSL3, CNEP1R1, ITLN1, CHRDL1, POLR2D, UBR3, ATRX, FBN1, ARHGEF6, AHR, LPAR1, FAS, IGF2BP2, JMJD1C, DCP2, SNAI1, TRIM35, WNT16, CXADR, CENPF, CD44, SET, SNRPD3, KCNC2, SACM1L, CTNNA3, ECM2, TNNI1, BICD1, HSPA4L, HSP90B1, FPR2, MAPK9, RABGAP1L, LRP6, NCBP2, ALDH7A1, ALKBH8, FGF10, CHRM3, CDH11, MME, TM7SF3, CXCR4, TENT2, TARBP2, LIN7C, UBE3A, BDNF, TENT4A, PLG, WDR6, GLI3, NRARP, HAP1, CPEB4, CCR7, MRPS14, HIF1AN, CALCRL, KCNJ2, PPP1R12A, WASF2, CNTF, F2R, TAPBP, TMEM14B, TAOK3, PTPN2, UGGT1, LMOD2, ZKSCAN3, SYAP1, ZDHHC21, BIRC5, ZNF830, CCL4L1, TET2, RALGAPA2, ESCO1, SCN7A, ZIC1, TBX18, KDM1B, ATP8A1, PDHB, PHLDB2, CALM3, TFCP2L1, LRRTM4, GABPA, CXCL13, PAK1IP1, SOD2, PVR, MPV17L2, AGTR2, TNKS2, TADA2A, CPNE3, STX2, MED6, EPPIN, LPIN1, CCSAP, PRPF40A, PDE12, TGFB2, HMGA2, TFPI, PKHD1, HPN

Column: 9426204.f12.xlsx-A_Biological_Process-Unnamed_8
Caption: Supplementary Table 3: sequences of primers used for RT-qPCR  Click here for additional data file
Genes (834): PID1, PLCB4, PTPN2, NUDT4, CD9, DNAJC9, FOXO3, MTHFD2L, GJA1, UCHL3, TNFSF4, MBIP, ASAH2, THRB, KIAA0586, PDGFB, SERPINB9, C1GALT1, BDNF, C2CD4A, PPIA, TRA2B, KMT2A, AKR1C4, UBE2E2, NPHP3, CDYL, ACOX1, CHD1, GNAQ, GART, ANG, GPN2, RREB1, DARS2, TTBK2, PIK3CG, COL5A2, IL1RAPL1, RYK, UBE2V2, FANCF, PEX2, RND2, BIRC3, F2R, AHR, KLRC4, XIAP, AKTIP, TRIP11, HECW1, STAM, AIDA, MRPS21, TARBP2, DYNLL2, SPRY1, ATRX, TRERF1, PIK3CB, PRDM2, TPR, LIN7A, COL11A1, PSMC4, EXOC6, CLSTN2, SNX6, DAZ3, CTNNA3, KAT6A, PDK3, GMFB, FAIM2, NALCN, RHOH, ARSB, CSTF2, ASF1A, PAQR3, TRIM11, CNTN1, PHLDB2, PFN2, GCNT1, IRS4, AGTR2, TRPC4, FGG, CCNT2, SUPT4H1, ASB11, SLC1A1, OPHN1, MADCAM1, DCLK1, CHMP2B, NSUN3, WNT16, UBE2N, CALM3, PTPN14, HPN, BMP5, RRAGD, ARHGAP12, CYP1B1, PMPCB, FER, ZIC1, BACH1, SORL1, SETD2, SLA, SYT9, YWHAZ, LPCAT1, ASPRV1, DLL1, OMA1, TNRC6C, PRKCI, VTCN1, MCM8, ELOVL2, MSRB2, CCNT1, TSHZ3, LIG3, GABRA3, KCNC2, ADAM17, SLC41A1, GRID1, PBLD, HLA-DPB1, HHIP, IRAK3, POGLUT3, PHIP, ZNF609, SRSF10, MAGOHB, SET, COX11, PSMD1, OCIAD1, MGLL, USP32, GSPT1, ELOVL6, SLC8A1, SNAI1, SYAP1, POLR3F, MYC, ALKBH7, DGKB, VPS37B, IFT74, MTMR9, ZNF304, SCLT1, PITPNC1, CAMKK2, NEXN, FARSB, LTBP2, DISC1, SNRPE, RTF1, MRPL19, NRAS, TM7SF3, SOX11, UBR3, AWAT2, MICAL2, APAF1, ATP8A2, SLC25A4, FRZB, CPEB4, DROSHA, STX7, PIK3C2A, AGR2, HMGA2, RORB, AP4E1, TRIP12, DNA2, AGO1, MYBPC1, RBBP8, LGALS8, SLCO1B3, HIPK3, ALPK3, SCN2A, CDK6, ATP2A2, WNK3, PLAUR, CISD2, TRMT61B, ESR1, IRAK4, LMAN2L, HMGN5, GNG2, TENT2, COBL, RPS6KA5, MYO18A, SEPHS2, ZC3H15, GPR65, CLIC5, GOSR1, PKD2, RHOBTB3, IFNE, DCP2, SHISA9, GALNT1, LOXL2, EGFR, PGAP1, TNRC6A, UBE2K, SLC2A3, KIF14, BICD1, PBRM1, STON2, SOSTDC1, SSH1, BMPR1A, RPL7, PLSCR4, DCUN1D1, SLC30A8, ECM2, ZDHHC15, UBQLN1, SURF6, RGCC, PPCS, KERA, PIGN, ATG5, PLA2R1, DPYSL3, DUSP18, ITGA6, CLK4, RPL28, ST3GAL6, RFC1, KIF5B, TSC1, CAMK2G, HAUS3, DNAJC15, SEC24A, GPR61, SMYD1, SAMSN1, BCDIN3D, RAB39A, RRP8, RTKN2, TRIM5, ZSWIM6, PRDM5, LRRC8C, MAK16, SLC26A7, ABCA6, CHEK1, ZNF160, SYNPO2, RPS6KA3, KCNB1, TGFB2, AKAP6, POLR3A, RRAS2, MFF, ANK3, NEK1, FGF10, BRMS1L, AFF2, GLS, TBX18, PSEN1, SMCR8, SRGAP2, ATL3, GSTO2, IKZF1, ERLIN1, CYP4F12, CD44, NCBP2, TFPI, CAPN2, KRAS, DICER1, HAVCR2, TMED3, FGF13, UBE3B, PTGS2, ZKSCAN3, KPNA4, H2BC21, BTN2A2, TWIST1, CFL2, SMARCAD1, RAB27A, CD226, SHANK2, UGGT1, LTF, NMUR2, CALM1, CCR7, ZDHHC14, BNIP3, VPS13C, PAFAH1B1, PABPC1, TSHR, RCC2, GGACT, TNIK, HTR2C, EDN1, TMEM106B, WDR59, NDUFAB1, ALOX15, MAPK1, IFNW1, CDON, CXCL5, FAP, TSPAN12, PCDH11X, CXCR4, IKZF2, INTS7, SIRT5, HAP1, PDE3B, MEI4, PAPOLB, PPM1L, TRPC3, BTRC, MYOZ2, PKHD1, PDS5A, TLR8, ASH2L, LPAR1, DHX36, C2CD5, ABCA5, AK4, CCNC, PGK1, PRKACB, CADM1, TRH, SGCD, EPHB3, XAF1, NAIP, KIF11, AGO3, AP2B1, HOMER2, MYD88, NLGN2, CHM, IFIT1, NOSIP, SSTR2, KCTD6, NUDT3, POU6F2, TRDN, RNF19B, FNBP1L, ENPP1, CCN6, ATP6V1C1, ZDHHC5, SPRTN, CD46, NDUFS1, BMP10, LLPH, ATP2B2, SIX4, MAPK9, PHF23, EI24, SEMA4C, CCSAP, FZD5, CDH8, SNRPD3, EYA4, MPPE1, RIPK1, FGF2, NRIP1, TRIM27, CRCP, EIF2AK2, PHLPP1, WIPF1, BHMT2, PDK1, DAAM1, VTA1, MAP3K9, TSLP, FNIP2, DAGLA, TAF1D, SORD, ROCK2, OTUD7B, TGFBR2, BRD7, SIX1, C5AR1, CLU, NEDD9, ACSM2A, CRY1, COL14A1, DYNC2LI1, TLR3, FPR2, UQCC2, TLR6, APC, POLK, GLI3, TADA2A, PLG, SLC9B2, LRP6, ENTPD5, ZDHHC20, RORA, ACVR2A, ATP2B4, TFDP2, AKR1C2, ZMYM2, NEDD4L, KCNJ3, PEX19, SGK2, BDKRB2, ABCB11, LIG4, NUP93, PRDX3, PIAS1, MDFIC, MAP3K7CL, ST8SIA2, ADO, SLC39A6, HDAC8, PPM1E, OAZ1, RUNX1, GRID2, FMO2, USP16, RAB22A, ACKR3, ZNF830, COPS2, ANO6, CMKLR2, ASPN, CEP120, MAML2, SLAIN2, GLRX, HIF1A, IFIT5, TNFAIP3, GDF5, TMEM33, PHOX2B, DDX31, ACSM2B, SRSF1, HOXA5, CCL13, CCDC125, ATP1A2, AMIGO2, WDR36, PIKFYVE, KCNJ2, FKTN, TRIM32, PIAS2, ATP8A1, DLC1, SPOPL, SYT2, ARHGEF5, ITGAM, SENP1, SURF4, CYP8B1, EPHX2, ITGAV, AZIN1, CCL4L1, SPTY2D1, S1PR1, SCN3A, MCTP1, SULF2, SAMD4A, TAB1, SNRPD1, GNAI1, NF1, SEMA3E, TUBB, SLC36A4, RASAL2, HIF1AN, DCC, ZNF675, RPL9, SOX5, CBR4, NRXN1, CD47, CORO1C, RNF2, BAG4, CRYZ, TET2, SLC25A12, MAPK13, AP3B1, ABCB1, STXBP5, RBM22, AUH, SDC2, ABHD2, SCAF11, LGR4, IL23A, CPEB3, CMKLR1, CNTN5, UHMK1, SYVN1, NUP35, AFF3, SLC5A1, DNAJC3, TEK, PRICKLE2, OPTN, GMPS, UBE2D1, NFATC2, UBE2A, RAB1A, BNIP2, PPM1D, ANGPTL3, CBL, EPG5, CAV2, ROBO1, KCNJ15, VCAM1, ORMDL1, KPNB1, NEK7, PROX1, PPARGC1A, OSM, PAH, TBX20, SPRY4, TTF2, ARSK, USP15, PCDH7, ZFP36L2, OPN5, STIM2, RANBP6, INHBA, TXNL4A, PPP6R3, HSPA2, CSN1S1, HMGB1, SYNCRIP, SH3GL2, ARPP19, SLC38A9, HEY1, CTSS, SLC4A4, ANGPT1, CD109, PLA2G4D, RPL35A, GRHL2, SLC36A2, MUSK, CDH7, PDLIM5, AMOTL1, POLR2D, FOXP1, RC3H1, NIPBL, PHKB, BLOC1S2, CXCL13, THBS4, NPAP1, GDI2, CNOT7, PPM1F, SOD2, PRLR, CSNK1G3, SRSF12, GPC5, MTMR8, KLHL11, PALM2AKAP2, ZBTB1, PCYT1A, NUF2, DSG1, SEMA4F, MAPK14, ARL1, DOCK8, GNAI3, DBT, GABRB1, RANBP3, BRCA1, ASAH2B, EMP1, PLSCR1, VPS4A, CD36, ZNF385D, PAX6, TAB3, IFNG, RAB6A, PPP1R12A, ATP5F1A, LDLRAD4, RAB27B, RPA1, UBE3A, CTNND1, TRAF1, DEFB105A, ITGB3, GPRASP3, TDRP, PGM2L1, LRRTM4, DKK3, NUCKS1, PHKG2, RFFL, INSR, STK10, CLASP2, PRKAA2, GSR, SLC11A2, TOPBP1, RDX, PPBP, ZC3H14, SLC30A5, SLC16A10, CXCL10, MYLK, TSC22D3, RBM8A, GPC4, MAP3K5, HSPA5, DNAJB9, ARRDC3, MSL3, CRIPTO, PIGP, COX18, RAPGEF2, ELK1, LMOD2, MALSU1, DCAF4, ARPC2, ULK1, LMNB1, SLC9C2, SLC2A12, HSPA4L, MAP3K7, TMCO1, PAICS, S1PR2, LRPPRC, MGAT4A, THAP5, FBN1, MFN2, SPPL2A, SIK1, GABRA4, CECR2, LARP4, FGF9, TUBGCP4, AMACR, CERS6, SCN1A, GSKIP, GTF2H5, WASF3, SOX6, ANAPC1, CYP2C19, TRIM37, CALCB, RAB40A, SETD7, PHF8, IAPP, ZNF236, SEC62, TXNDC12, RAB33B, ERLIN2, TRAF6, DAND5, GNAS, GNS, GPM6B, BEX1, HERC4, GRIN2B, XYLT1, NPY1R, SNX11, B2M, DACT1, MRPS23, SLC39A14, TBK1, PAK1IP1, CTDSP2, BBS7, EPHB1, LRRC4, NUP43, PTPN22, GLIPR2, HLA-A, ELP4, HIPK1, RAB39B, ZFP42, LLGL1, SEPHS1, GTF2F2, HNRNPA1, CNEP1R1, F2, TIRAP, CCDC14, APLNR, UBE2G2, BCL2, CENPO, HSP90B1, HNRNPK, DUSP19, VTI1B, TFRC, CCN1, ADAMTS5, AGMO, DCUN1D3, TAF1A, FCRL3, IDE, GRK4, PARVA, PRKG1, EYA1, CCL20, IGF2BP1, SOBP

Column: 9426204.f12.xlsx-A_Biological_Process-Unnamed_9
Caption: Supplementary Table 3: sequences of primers used for RT-qPCR  Click here for additional data file
Genes (734): RPP14, RREB1, KAT6B, IFNW1, LMAN1, ZNF830, ANP32E, GNAI1, PTPN13, CD46, AGO3, ANAPC1, GRIN2B, ACVR2A, TAF1D, SLC11A2, PDE3B, ELK3, TRA2B, ARSB, ASH2L, TEX2, LOXL2, NSMCE2, GRK4, RHOT1, TOPBP1, CLSTN2, ZMYM2, RBM22, PRCP, DACT1, NUCKS1, ATRX, ATP10D, SH3GL2, KERA, HEYL, GNAS, RAB44, KLK3, NCBP2, LTB, WDR6, AGTR2, CTBS, SDIM1, N4BP1, GRIP1, ANGPT1, RORA, CDH8, ENPP1, TIRAP, LARP4, PPIP5K2, IRAK3, ALOX5AP, GPR65, ATP2B4, RCC2, AICDA, CSTF2T, ZNF675, ATP2B2, RDH10, ANTXR1, RAD9B, TTF2, HMGA2, YBX3, IFNAR1, FGG, ORMDL1, PAX6, STXBP5L, KCNB1, RORB, BMP5, LIN7A, KCNJ3, HTR2C, YES1, HSPA2, ULK2, B2M, ATP2A2, PXK, MTDH, APPL1, ADAM22, TAOK3, PFN2, HDAC8, MYLK, PAX5, ITGA6, PIK3C2A, LTBP2, EIF2AK2, GABRA4, NEDD9, ARSK, BAG2, IFT80, GLI3, SLC36A4, SYVN1, UBD, UBE2N, ANO6, IFIT1, OTUD3, POLK, ERBB3, NOX1, GDF5, CDH19, CBL, CXADR, PAICS, NUDT4, TEAD1, POLR2D, CCNC, POLR3D, ARHGAP26, SYT16, PHOX2B, RAE1, HIF1A, PROX1, NEK7, CALM3, SMARCAD1, RND3, PUS7L, RAB38, CLU, RAB27A, CD58, ANKRD50, CAMKK2, TMED2, OTUD7B, TOR1AIP1, CORO1C, DICER1, PTDSS1, AZIN1, SLC2A3, CPEB4, METTL21A, C2CD5, LDLRAD4, HYCC1, FRMD3, SSU72, CDYL, KIF1C, SRPK1, PIK3CB, MITD1, LIG3, SNRPE, DCC, TAF15, NKAP, MYOZ3, YTHDC1, AFF2, OMA1, GABRB1, TRIM44, ZDHHC15, UBE2D1, NALCN, CPNE3, LPIN1, FLRT2, SNX11, DLL1, PKHD1, USP15, BCL2, LPAR1, HAUS2, ACSM2A, CBR4, YME1L1, NFATC2, TRAF6, PDE12, GRM1, COBL, SPRY3, TEK, MBIP, CD36, MAP3K7, FGF2, ZDHHC20, AHR, PHACTR4, MAPK1, PPM1F, MFN2, MSL3, PPM1E, RCHY1, NRXN1, NIPBL, SHISA9, PABPC1, DUSP3, GTF2F2, TPR, NCLN, VTI1B, FRZB, PRDX3, GPR155, TRIM32, GOSR1, SLAIN2, RPS6KA3, CLASP2, SLC6A1, KLHL9, FAIM2, EPPIN, FBXO45, CCL4L1, TNIK, ELP4, PHF8, COL11A1, ZNF207, ARPP19, COL4A3, PRKD1, SLC39A14, ZNF236, CTSS, HAVCR2, RAB5A, FRK, RAB11FIP2, ATP2C1, TBK1, BTRC, UFL1, DSTN, ASB11, SNX4, ATP6V1C2, SNRPD1, LRP6, PLAGL1, CXCL13, GXYLT1, SENP1, PDHB, METTL14, RBBP4, TP63, ITGB3, RPL37A, TBX18, ATP5F1A, MYO18A, PLSCR1, CCN4, TARDBP, ALDH1A3, IL23A, FLRT3, PAFAH1B1, ST3GAL6, CYP1B1, BNIP3, PTPN2, CIMAP3, HIPK1, C8A, COL5A2, TMEM165, STK10, ST8SIA1, PSMD1, CSTF2, BMPR1A, SOCS4, PSPH, SAMSN1, FOXO3, ZBTB25, NUP93, SCN1A, MET, DCUN1D1, EXOC6, NLGN2, AVPR1A, TP53BP2, THRB, MRPL13, VPS37B, BDNF, ATP1A2, ALOX15, TNRC6A, MYD88, PHKG2, RAP1GDS1, PALM2AKAP2, CD47, HIF1AN, GOLGA8N, DLC1, SPTLC3, TLR8, KCNC2, TBX20, ABCC9, AKAP6, PAPOLB, XIAP, CNST, THOC2, PUM2, SCUBE3, RUNX1T1, IKZF2, PKD2, PTGR2, GRHL2, HAS2, NAPEPLD, SLC31A1, SLC9C2, SOSTDC1, KIF5B, SHANK2, CLDN1, CRY1, RUNX1, TRPC4, IWS1, IFIT5, C2CD4A, KRIT1, ARL1, RND2, OPTN, ABCG2, ACSM2B, TLR6, INHBA, RASEF, MRPS23, FGF13, RUNX2, PHKB, RAB33B, ZNF366, DOCK8, POLR3A, RPA1, TSN, SLCO1B3, FKBP5, DGKI, KIAA1958, SLA, MED4, RPL9, LIG4, HIGD1A, CAMK2G, CNOT6, SYNCRIP, GPC4, ITGB8, INTS2, CD40, SOS1, PURB, SYNPO2, F2R, L2HGDH, IFNG, LRRC8D, RTKN2, ITGAV, FOXP1, DUSP19, PRDM5, ZDHHC21, OPHN1, REL, MRPL34, RPL7, ZFP36L2, LTF, MAPK14, SH3RF1, ZFP42, SNAI1, PLAUR, MAP3K5, USP6, COX6B1, MTMR8, BLOC1S2, MCM3AP, APC, TRAF1, CTNNA3, UGGT2, PIGX, NRCAM, ACOX1, ASH1L, NUP35, BMP2K, SRSF12, KLHL11, ESR1, RANBP3, GPATCH2, TNFSF4, MAPK9, BICD1, ROCK2, ACTN1, HEY1, HERC4, F2, OSM, RBBP8, CCN1, PSMC4, RNF111, PCDHB4, RHOBTB3, PTGS2, LMAN2L, BRCA1, MRPS21, IPO7, CHERP, GART, BCKDHB, CCNT2, HSPA5, GINS4, GCNT1, CD44, AP2B1, CACYBP, RRP8, MYLK4, SPRY1, UBE2V2, EXOC8, NRARP, TET2, SF3B1, SPIRE1, WDR75, SNRPD3, SLIT3, ATP8A1, MYC, HOXA5, CYP8B1, GNS, RCAN1, NFAM1, BAZ2B, MFF, BBS7, SEMA4F, UBE2G2, LNPEP, PRMT2, DDHD1, RAB3GAP2, RAD54B, WNT16, TSC1, CDH7, ST8SIA2, HPN, ELOVL6, SOX11, AKR1C2, RPS24, FBLIM1, LRRC4C, BAMBI, CPEB3, VPS4A, CPE, PPBP, GTF2H5, IFIT2, LONRF3, PBLD, C5AR1, CADM1, PPARGC1A, GNAI3, QRSL1, TFPI, TJP1, WIPF2, IFNE, SYAP1, ARHGEF5, SGMS2, PIK3CG, DNAJC15, GSR, IDE, NRAS, RPS6KA5, FUT6, PPP6R3, CSN1S1, GLIPR2, ERCC6, TGFBR2, RASA4, CAV2, SERPINB5, FLVCR1, CHEK1, AGO1, SLC30A8, NR3C1, GPR75, CALM1, SUPT4H1, CADM2, CRIPTO, STON2, POLR3G, CCNT1, GPC5, FOXO1, TRIM27, ACKR3, TRIP12, AQP2, INSR, NME1, SEC62, ESCO2, STAM, AIDA, DAZL, RAB27B, PTPN22, TRERF1, SLC8A1, GSPT1, YY1, HMGB1, PLA2G4D, B3GALT6, WARS2, RPAP2, ZFP36, PAQR3, SEMA4C, PROK1, CCL20, TOR1AIP2, GCNT2, C5AR2, PHLDB2, MYH10, TRDN, TTBK2, ANKH, ITLN1, LPCAT1, DNA2, SEPHS2, CLPX, ANK3, CDC5L, TYSND1, IRS4, TRH, PVR, FNBP1L, SCN3A, HAP1, KIAA1586, SIX1, TWIST1, VTCN1, EGFR, RRAGD, FPR2, STX7, SLC25A4, POLR1F, NT5C2, HAUS3, SLC38A2, COX20, PTPRG, MAML2, IAPP, MAPK10, AFF3, KIF11, MPV17L2, PDGFB, CCSAP, LIN7C, SLC1A1, TARBP2, POLR2F, IFT74, HS6ST2, CXCL5, UCHL3, GLRX2, PCDH11X, SAMD8, MECP2, UBR1, SLC41A1, NDUFS1, RGMB, SENP6, KIF14, STEAP2, CNIH1, PARVA, CCR7, ABHD2, DNAAF11, HIPK3, LIMA1, SIK1, ERLIN1, DDX31, ANG, AGGF1, LMOD2, SULF2, GABRA3, TLR3, UHMK1, CHMP2B, CXCR4, TRIM52, NR1D2, IKZF1, SRSF1, TRIM11, PPM1D, NEDD4L, DHX33, RAPGEF2, SEMA3C, CYP4F12, DNAJC13, SURF4, TM7SF3, CCDC125, CERS6, NDUFAB1, CA13, GCG, TNFAIP3, SNX2, PIK3C3, FGF10, RPL35A, FZD5, TNRC6B, SAMD4A, ROBO1, ALKBH8, SORL1, ANLN, COL6A3, PLG, NUP62CL, TXNDC12, RGCC, HLA-DPB1, NUP43, WNK3, RAB37, KPNB1, BACH1, ZNF655, RYK, STX2, MTR, RAB3IP, RHOH, PDZD11, SLC25A16, NF1, ABCB11, TRDMT1, MTMR9, GABPA, DCUN1D3, WDR77, RDX, SLCO1A2, PEX19, PSEN1, APLNR, MYBPC1, ACP6, UQCC1, LSAMP, GNB4, GPR61, UBE3A, TSHZ3, AASDHPPT, LGR4
